Paper: PMC11287169
Source: Rummagene, which extracts columns of genes from supplementary tables. Genes are given as human symbols even where the study used another organism, and not in the table's order.

Column: pnas.2401830121.sd02.xlsx-Archetype_Centers-Unnamed_1
Genes (518): STARD13 LY96 UTS2B ECM2 BTG1 LAMC1 CTSK ADAMTS5 GPNMB VN1R1 MGARP MR1 PCDHB16 MEGF8 SLC1A1 ADAMTS7 PCDHB7 MMP2 ZNF521 PHLDA3 SEMA5A PRSS12 DORIP1 TGFBR1 RASSF3 EFEMP1 FN3K SSC5D TMEM9B INHBB ATOSA CATSPERE DGKA SEL1L FCGRT TP53INP1 PPP1R3C TSC22D1 PACSIN3 GALNT5 CDH6 TNXB LRP1 MTURN TBC1D10C SGIP1 VCF2 GABARAPL1 UBE2E2 KCNH7 PSEN1 PAX8 NXPH3 BSDC1 FSTL1 PLEKHH2 ATP6AP2 PBXIP1 HBP1 GCLC RUBCNL GLIS2 MIB2 MBTPS1 ZNF358 MZF1 NLRX1 SLC6A8 BCL7A CFAP251 SLC5A3 PRSS23 FOXC1 PODN KRTAP1-5 DCUN1D3 TTN TM2D1 CDKN1A MAP7 CALHM5 STC2 ZMAT3 FAM8A1 OLR1 DAAM1 C8orf34 PCDHB2 C1GALT1 FAM171B FGF7 SAMD3 CST3 MCTP2 FAM43A HGSNAT FAM171A2 MAGI2 SAMD12 SMIM3 RFTN2 RAPGEF4 CYS1 RBPMS DEAF1 FMO4 MC4R STAT1 LEKR1 ADGRB2 LRIG3 ZBTB34 DOK6 PNPLA7 RNF215 LMF1 TRAM1 PAPPA2 KRABD2 GLCCI1 BNIP3L EFCAB6 CAB39L GAA GATA6 UBL3 PCMTD1 LDAF1 ADCY6 ANTXR1 DNAH7 GJA1 NOXA1 NIPAL2 RMDN2 DYNC1LI2 CCPG1 LMOD1 TNFRSF10B ADCK2 TMCC1 MECOM PPP1R16A PCDHB12 MEGF9 CPZ IGFBP3 IGIP BPGM ZBTB47 AMPD3 PGM1 IDS FLRT2 N4BP2L2 IDUA ADAMTS12 SLC44A3 GADD45A TOMM7 FAP PLXNB2 CMTM4 PITPNM3 NBEAL1 PLSCR4 FTL DSP ZNF652 SCN9A ORMDL3 BBS1 MED12L PNRC1 SIM1 MFAP5 MAN2B1 BTG2 PCDHB13 MARF1 PLA2G12A XXYLT1 MXI1 GDF15 FSIP1 PRICKLE1 RAB29 CD36 EIF4E3 KLHL24 CTSF RIMS1 ISCU SATB1 SLC22A23 PRELP LTBP2 POLI CLIP4 RGPD1 C11orf87 PTDSS2 BBC3 RYBP KDM5B DYNC2LI1 THBS2 DDR1 TRIB2 THTPA XG TRIM9 PCDHGB1 FHL2 CREBL2 F8 GPR155 CLIP1 PSAP GOLM2 ZNF302 FNBP1L GSK3B LOXL4 LURAP1L CREBRF CCNG2 AK4 RARS2 TCAF1 PLD3 NR2F1 ADAMTS14 PLEKHM3 DDB2 BORCS7 MYH13 CELF6 SCYL3 ZER1 PLBD2 DRAM2 PLXNB1 SLC44A2 MPDZ TMOD1 ADAMTSL4 ERCC6 MARCHF6 ARL4C RTN4 HYDIN HEATR5A CRMP1 FBN1 PLA2R1 MARCHF2 NTN4 TMEM45A ZNF219 CTSB SAMD4A VEGFB PTPRK HK2 CD99L2 STIMATE FN1 RAB23 FRMPD4 EFNA3 SPOCK1 GINM1 FGF1 CDIPT MAP1LC3A TUFT1 IKZF2 PIK3IP1 TFDP2 TMEM170B DNAJC6 CADM1 MOCOS MTIF3 MARCHF9 CUX1 ENO2 ERBB3 MFGE8 YPEL3 KIAA1755 SYDE2 TIMP2 ABCA2 NKIRAS1 MDGA1 SERPINE2 FAM89B EVC ARB2A RNF44 CHIC2 DYNC2I1 TESK1 YIPF4 HIPK3 WNT5A OS9 CYB5D2 QSOX1 RABGAP1 LSAMP PDK1 AMIGO1 CYP2U1 MANEAL INSR MAST4 BRINP1 RBMS2 PCDH1 GPR137B PARD3B PSG9 POFUT4 ARRDC4 OR5P3 SULF1 KCNJ6 FAM162A KALRN IGF1R PCDHB14 MEGF6 ADAMTSL5 PPFIA4 PLEKHA6 CSDE1 TRIM67 HSPG2 HEBP1 GNPTAB CCN2 HAPLN1 KIAA1191 ADAMTS2 ZNF862 ABTB1 LTBP3 HSPA4L DMGDH CMKLR1 MKX CPEB2 KIAA1549 RRM2B CCDC81 MAP4K5 PKD2 JCAD ADAM21 PURA SPATA18 NALCN ERMN KRT23 INSIG2 RASSF2 RORA PAPPA GRN ITM2B MTSS1 POPDC2 THEMIS DUSP8 PIGP SERINC1 CYBRD1 CCZ1 SUMF1 PAQR7 GPR88 GNS POU3F3 SUGCT NTF3 EPAS1 GASK1B ACTRT3 FAM228B GAS6 MPZL1 ARHGEF28 NIPAL3 GLRB KDSR MAP3K10 ANKH WDTC1 TMEM200A PENK RRAS SH3BP5 CBX7 EDIL3 FOXL2NB FBXL20 RAB11FIP2 CHPF NDST3 RDH10 CPXM2 PCDHB9 INSYN1 PMP22 CCDC80 PEAK1 VPS13A PXYLP1 PLEKHA1 FAM174A ZFPM2 ING4 DPP4 CCDC106 LACC1 SH3PXD2A COL15A1 POLH CTSO AIG1 ANK2 ULK1 SEMA3C MYO1E EIF1B CAMK2N1 KRT34 COLQ IGFBP4 ZC3HAV1L ZNF189 ARLN KIAA0825 BRWD1 UBAC2 KDM4B FIG4 KCTD20 GSAP RIC1 GAS1 ZFHX2 RNF141 TBCK GRIA3 LUM LAMA2 KCNMB2 SYNE1 IFT20 PAM MDM2 AK9 IL16 SERPING1 APP SLC4A4 TRIM22 NATD1 SLC27A1 BHMT CPQ EFNB2 CREG1 INHBA WWTR1 SCRG1 CCDC127 FGD4 CALCOCO1 CTXN1 MBP ARSA PCDHB10 NBL1 TUT7 LRP5 GLRX LIMS2 DNAAF11 ZFYVE9 SOX6 MINDY2 DISP1 PCDHGA4 PLAG1 CLEC2A YPEL2 STX6 LAMB2 PKIA ROR1 SAMTOR FTH1 BNIP3 FOXO4 CUL4B FNDC4 SMIM13 JMY NAB1 FRY YBX3 ZNF160 FOLR3

Column: pnas.2401830121.sd02.xlsx-Archetype_Centers-Unnamed_5
Genes (960): TCERG1 APOBEC3G DAZAP1 ADGRE5 SNRPB ITPA H4C14 DDX39B SCML1 CREB3L1 KIF20B WDR62 SMAD7 CADPS2 ADCY3 SUCLG2 PPP2R5A PARP12 SLC35D2 KARS1 SH2B3 HNRNPR ADAT2 ZNF480 F2R WDR46 LSM7 GINS1 ADAM19 NSMCE4A EFNB3 RBM19 BAALC GPCPD1 FANCA ZNF207 VSIG10 GLUL SMARCB1 CCDC18 RABL6 MT1E MKI67 NOTCH1 SLC5A6 UCP2 PSMA3 ST6GALNAC5 CDC25A ALYREF LHX2 CDH4 ZNF300 ATAD3A RAB26 ARHGEF26 TLN2 FLNB CDC42EP4 MAGI3 AURKB LBR DDX19B CCDC97 RBM14 CEP131 SPC25 ID3 MRPS22 PSPC1 CAVIN3 ABT1 ARHGAP33 CDKAL1 PTTG1 RPL22L1 EIF4A3 CPNE1 AMOT NSDHL NHSL2 PITPNC1 HMGCR NDUFS3 NDE1 SNX5 MT1M ST8SIA2 BCAM ZNF215 ARID3B CHKA H4C3 RBMXL1 SRCIN1 HIC2 EME1 HOXD4 TROAP E2F8 AKAP8 NT5C H3C2 PSIP1 NUCLEOLIN CLASRP CHTOP EMILIN1 CEP15 CRYBG1 PLEKHJ1 TMEM39B BDH1 EVI2B PRDM5 CASP1 RCOR1 PRXL2C H2AC15 STARD4 FABP5 FOXN2 ENPP1 PFKFB3 NLRC5 NDUFA12 SEMA4B KHDRBS3 ZNF560 PHYKPL NRP1 MAGED4 CLMB CHN1 MVK MVD RPS7 CUEDC1 PBX4 PRKCB SDC1 STING1 ESPL1 TTC39B PIK3C2B PLEKHG4B MRPL38 GMPR SLC6A15 DIPK1A DMC1 LIG1 KHDC1 EXO1 KIF11 MRPL3 EEF2KMT SEMA3A PTGER2 XAB2 EMB RFXANK NCOR1 SEC13 SLC19A1 MBD6 GLCE FSD1 NEK3 MASP2 SBK2 TRERF1 NGDN SCD MKS1 TLE3 NUP37 MEF2C LAPTM5 NDUFA9 TMSB15B TMEM41B SELENOP GTPBP1 ACAT2 CRY1 PWWP2A SEPTIN6 NRGN CDCA3 MT1F COQ2 BAHCC1 ZNF644 HMGXB4 ILF3 PDE4D IL17RA SNAI2 SNRPA TEAD4 SLC25A40 MTHFD1 SNRPC SLC22A4 STXBP6 NUDT15 PAK3 MCUB CABLES1 RASD1 PSME1 FOXM1 RUNX1 ERAP2 PPP1CA TMEM204 MIDEAS PARPBP CDT1 FBL CFAP210 HNRNPDL ATP6V1C2 TRMT1 SOCS1 TMA16 KHDRBS1 PRR13 MRTFB FAM240A ZNF335 SPHK1 C8orf88 STMN3 RAD54L SARS2 OPLAH TRDMT1 NECAB1 HMMR STK11IP HNRNPD GLI3 CENPN CALM3 NFKBIA TACC2 HNRNPM CHEK1 MAGI1 CD40 EEIG2 HSD17B7 TOM1L1 EZH2 PRRT2 AKAP13 EBF1 AHRR NDN RTEL1 PRDM16 GCAT KIF18B ODC1 CYRIB CARD10 CNTRL TMEM164 MCM6 PAX3 WDR91 LY6G5B CDKN2C NARS2 RPGR SHKBP1 TUBGCP4 TRPC3 NCAPG RNPS1 HEPHL1 MAPK12 LRRC8C XPO4 TYMS SFPQ CENPF BASP1 CDK15 KIF20A SLC25A22 GLT8D2 STOML2 GAS2L3 FADS2 BCL3 RILPL2 ACVRL1 PRDM8 GSTM4 SYNE2 NQO1 FANCE ELAVL4 GBP1 ARHGAP11B NCALD PHGDH SHMT1 PROB1 LIN52 COL4A5 MRPS24 HNRNPA3 PHYHD1 TOP2A VBP1 KIF2C H2AC21 RNF112 MID1IP1 TTK TCF7 PNMA6A MT1A GFPT2 FBXO5 PTMS RBPMS2 SCAF4 PITX2 ACSL3 LIG3 VIM PGD PPP1CC SLC2A8 H2AZ2 VAPA TRIM24 TSPOAP1 FASN HTR1B RTN4RL1 KCTD15 ATAD3B NR2F2 RRP9 FOXF1 GSR UBASH3B NDUFC2-KCTD14 THG1L KDM4D TMEM119 USP32 DBF4 ASB18 FAM167A H4C12 ATP11C IRF2 MCM10 TMEM18 MCM4 PER1 RFX8 MUS81 CCDC85A NDNF SECISBP2 PHLPP2 HNRNPK ADGRA2 STXBP2 CDC25B SRSF2 DDX54 LMNA POR CPNE2 H4C15 PEAR1 SYN2 GINS2 SLC25A5 DDX39A KIF14 TRIM14 ASF1B HNRNPA2B1 PSMB8 HNRNPF H2AC4 MEF2D MFSD2A POLR1E CUL4A MYO19 SORD PHC1 CDYL2 LIMD2 TLNRD1 PAQR8 PTCH2 LRCH1 SIN3A EPB41L3 HOXB2 MRPL22 MEIS2 TENT5B ITPRIP EML4 KIF1B LZTS1 IQGAP3 WDFY2 PSMA4 H2AC8 MED16 ARHGEF19 PSMG3 ZNF516 OLFM1 CERS4 ATP5MC2 RIPK2 PRMT1 NASP GPD2 PTPN2 CAND2 VEZF1 MCRS1 GPHN CTH H2AC17 LCORL VASN EFHD2 PSMD6 DOCK10 FAF1 PCYT2 BARD1 THYN1 CIT CIP2A LDLR EXOSC9 POLG TAF5L MELTF HNRNPA1 PTPRN FANCI PYCARD H3C10 SLC43A3 MARCHF3 MTFR2 TCF4 FDFT1 BCLAF1 H4C6 PAICS RAB3D EEF1D CCDC85C MDM4 DENND1A SMYD5 E2F2 NID1 SLC1A5 MRPS9 WWP2 MOV10 MATN2 NETO2 SV2A CEP83 EML3 TRIM59 GPAT2 TMSB10 PIGW AUTS2 BRMS1 APOL3 DEPDC7 VWA1 DHCR24 LPCAT3 MPP1 TK1 EIF4A1 LRIG1 CARD9 TFAP4 ID1 FAM217B PRMT2IP LGALS1 BZW2 BUB1B-PAK6 PUS7L RAB34 USP13 APOL6 NOB1 NINL SYTL4 CRIP2 H2BC17 OLFML2B PCLAF PPTC7 ACSS1 ROBO4 RRP12 TYMP USP16 TIMM44 RBFOX2 AMPH ITPRIPL1 TRIM28 EMP1 IL1A KNOP1 AFDN ZNF496 WNK4 SMC4 PTGER4 ZBTB2 CARHSP1 H2AC13 RSPO4 PARP1 OXCT1 SHTN1 ARPC1B DMAP1 TNRC6C TGFB1 BTN3A2 KTI12 PRXL2B LSMEM2 PIKFYVE ASF1A ALDH16A1 TBXA2R MRPL23 PSMD5 LRFN4 UQCRC1 ANKRD28 SCARA3 EEPD1 CRIP1 RAP2C TAF1B NFATC2IP RBBP7 ZBTB18 PSMB10 DHCR7 NXT1 GBGT1 NEK2 G6PD NUSAP1 KIF4A SORBS3 GJC1 CNOT9 H2AC20 DEPDC1B H2AC25 LANCL2 TNFRSF1B NIN FAM133B FKBP11 ZNF536 HAUS1 LRP8 ZYG11A MPHOSPH9 MXD3 SFSWAP PASK OSBPL7 ARHGAP6 ATP8B3 SLC2A4RG DMRT2 PSME2 FGF5 PPP1R3D USP28 SREBF2 TWF2 ALG13 BLM ADIRF CHD2 CPSF6 ZC3H3 FUOM NOP58 PRDM4 CEP57 MYH11 ALMS1 TAF1C MTMR4 C1QTNF2 NCBP3 HMGB2 IRX1 TSEN15 NHP2 CHMP1B PSMG1 CTSC TCF25 KDM2B COMMD4 RAB3IL1 NBN GAL3ST4 NFIC GIPC3 GATB OSBPL5 ADAMTS4 PLCXD1 EBP FAM20C CCNE2 RNASEH2A ATP5F1A GZF1 TDRD9 AMMECR1 NPM3 EPB41L2 CCDC88A PAK4 LIPE FXN GALK1 LRRC75A TOX2 PPP5C NUDT1 S1PR1 RNPEP HNRNPH1 WDR18 DDX28 DYNC2I2 GNL2 QKI NAALADL1 RFC2 MSX2 RIN1 STRIP2 DNAJC2 SLC2A6 INTS7 PRPF38A MIIP UBA7 NR2C1 CDH24 GSG1L ACRV1 ZNF407 LCTL IMP4 SET EWSR1 NFE2L3 ETS2 HELLS HES1 TRPA1 SH3BP1 NEIL3 PLCL2 PRR11 ERCC6L LRRIQ3 RAB38 FEN1 CCAR2 EMP2 LAMB1 LGALS3BP EMD S100A3 ENPEP CEP70 SPIN4 INTS11 MED14 ZDHHC12 CLEC14A IRX2 AASS ARHGAP24 ARHGEF1 CHAF1B GRAMD1C DPH6 TIAM2 RARS1 IRF2BP2 HMGCS1 H2AC16 TAP2 INKA1 PPIF LRRC20 TM4SF1 HAAO IRAK3 PRPF19 PAFAH1B3 COL6A3 DPF1 NCAPH TRA2B C1QL1 TUBGCP3 RAB42 RPSA H3C12 ATL2 FCRLB ZNF276 TICRR ORAI1 HELZ2 PTPN18 SEPHS1 PMM2 RELT RASA3 DBI KDM1A SKA2 TECRL PEG10 BAZ1A PI4K2B TIPIN NFIA SSRP1 TJP2 TMTC4 SOCS2 U2AF1 POLE SPESP1 SQLE SHPK CDC7 MPP3 VAV2 PSRC1 SPC24 GPSM2 PHLDB2 ANPEP SNRPF NEURL1B CENPW DENND4B SF3B3 SREK1 NXT2 VARS2 RUMY1 C9orf72 FKBP5 ERBIN HMGN2 KLHL15 GRP LTB4R ENTPD6 ZNF267 LMNB1 KHSRP ITGA8 TREX1 CD320 LSS TMEM154 DHRS4L2 TOP6BL SKA1 KIF18A RBBP6 SMAD1 PLEK2 IL17RE H3C4 BIRC5 IDH1 FADS1 UCN2 ACACA THRAP3 H3C7 CHSY1 ADNP2 CALML4 ZNF618 GEN1 CLMN GTPBP6 INTS4 ZBTB24 SAAL1 TEDC1 RBMX UTP20 AXL DUS3L AACS OLFML3 H4C1 SLC25A32 MMAB ELF4 BNC1 PLXNA2 DLGAP5 RBM10 CLDN11 CXCL12 RAD51D FUBP1 EID3 HIC1 SYNCRIP CNDP2 CCNK SREBF1 CDCA2 POPDC3 ATOH8 SPOCD1 SLC25A3 CAMK4 CARD16 GBP5 PLEKHO1 PRTFDC1 TTYH3 NR4A2 HDAC1 RTL3 ARHGAP32 FNIP1 PSMB9 PATZ1 TRIM7 PHB2 TMEM70 NPM1 CA13 FUS TIPE1 EDC4 ARRB2 H3C11 RNF138 SRSF6 KRI1 SF3A2 GRIN2A SLC25A33 IDI1 NAGA CENPE PLSCR1 RBM3 DDX1 IKBKE MICAL1 DUSP2 ERI1 COL23A1 TOR2A CCBE1 AMPD2 DONSON ADRA1B UTP11 HNRNPUL1 NHERF1 WWC1 GATA2 NAPRT POLD1 APOBEC3B GJD3 H4C2 IFITM2 ARHGAP42 KCNIP3 ZNF100 SNX18 ADGRG6 PARP4 FSCN1 POLR2A H2BC15 ZNF442 EIF3I CBX3 FDPS TBC1D31 PIWIL2 PTCH1 NBEAL2 CCNB2 TGFB1I1 COPS6 TENT5C ECHDC3 PUDP CWC25 LAG3 POP1 TMEM131L NSG1 SLFN11 GFOD1 PCBP2 PSMB7 EMILIN2 BLVRB NCAPH2 PCCA SNX22 TRAP1
